Source: Rummagene, which extracts columns of genes from supplementary tables. Genes are given as human symbols even where the study used another organism, and not in the table's order.

Genes (9): ACAN, FBXW7, FHIT, KDM4C, KIF26B, MYC, NIBAN1, RASSF6, ZNF827
Column: v1.xml-Table_2-Candidate_Human_Genes_Affected

Paper: PMC6785350
